Gene lists read by software from the paper's tables and supplementary files (Rummagene). Names were converted to human gene symbols, whatever the organism studied; row order is not kept.

Genes (1931): PDIA4, TALDO1, LRRC59, RHBDD2, HAGH, DGUOK, HADHA, DKK1, HMG20B, PRDM1, MAGOH, COMMD6, TSG101, TMEM208, RHOB, NAA38, FTH1, IL2RG, RPS27L, NDUFA9, COPS6, SSR1, TPI1, SSB, HIGD2A, RPL36, ZFAND5, MYDGF, FAM162A, HLA-DOB, MRPL4, CAP1, BNIP2, DUSP5, SUPT4H1, CYTIP, TMEM101, ANAPC13, SUMO1, MRPL22, CSNK1A1, EIF4EBP1, NME1, RPS11, DCUN1D5, SNRPE, COX8A, NICOL1, ELL2, LRP10, TMEM256, ACTR3, NRBP1, ELOF1, MT-CYB, TMEM14B, TMED5, RPF2, TMEM9B, LAMTOR5, PGRMC2, CASP1, RAC1, UBE2A, SLC25A5, CAMTA1, PPP1R11, NUTF2, TMEM248, GUK1, ZNF207, TMCO1, GNB2, BST2, GDI2, METTL9, DHRS7, TRABD, COX6C, EDF1, RPL23A, TMEM243, LSM1, PSMD8, HNRNPA0, SCAMP3, MVB12A, RAB8A, DPP7, EIF4A1, TENT5C, GRK6, MAGED1, TSPO, CCM2, DDOST, PSMB9, HDDC2, M6PR, COX7A2L, XRCC6, TMEM126B, STRBP, RPS6, DCPS, NBDY, ERGIC2, VBP1, PHB2, LYPLA2, HLA-F, SSU72, NAP1L1, PARK7, ANAPC11, DNPH1, CHMP2A, MED8, BTN3A2, SRSF6, SERP1, ADM, TXNDC15, CHCHD5, ARPC5L, BTF3L4, AMZ2, RTRAF, USE1, ARPC3, RPL11, EAPP, G6PC3, VSIR, CD37, ARHGDIA, SLC25A11, AIMP1, NDUFV1, TPST2, CFAP298, UBE2J2, FBXW5, TMEM160, CDK5RAP3, CD59, TRIR, ALG13, C1orf122, NDUFA5, FKBP1A, UQCRFS1, GRN, ATF3, RPS3A, GABARAPL2, SYT1, SEC11A, AKAP9, DAZAP2, NDUFV3, SURF4, APP, GLRX, LSP1, CFAP68, LMBRD1, SRP14, JAGN1, PLEKHO1, TZMP1, APEX1, TSPAN3, SDHD, RPL36A, ATP5F1D, HSPA13, KHDRBS1, KRTCAP2, TEX264, TOMM20, OAZ1, UQCRB, VAMP2, MRPS7, PDHB, GTF2A2, DPM2, RPL10, YWHAZ, C6orf89, NDUFAB1, SLC52A2, MANF, TMEM14A, PPIG, COX7B, TMEM167A, HSPA5, HSPA9, USF2, FOSB, PPM1G, PPP1CC, LY6E, HNRNPDL, LAT2, TPGS1, ARL6IP4, VCP, RPS14, ELOC, CERCAM, ATP6V1G1, SERBP1, EIF3M, PRDX5, DDIT3, LILRB4, MANEA, TNIP1, MAGED2, H2AZ1, NDUFS4, CNPY3, BCAS2, VPS37B, TMEM107, ERP29, NOL7, ARGLU1, SPN, SRP9, IFI16, CORO1A, ARF1, PRR13, CISD2, WDR18, BCAP31, WTAP, OSTC, SCFD1, CDKN1A, GTF2B, B9D1, GPS1, RPL36AL, EPRS1, UBE2G1, PSMA1, RPL35, LAP3, PPP1R2, NDUFA13, TMEM147, EIF1B, MT-ND4L, CSDE1, ZFAND6, BANF1, CRACR2B, CD63, FKBP8, MCUR1, PRKAG1, SLC25A6, TCF25, CCNH, TSR3, PEX2, EIF4A2, CHMP5, GTF3A, KTN1, SYNGR2, CCL3, SNRPD3, PSMC4, MGST3, RAB2A, PIGP, PPP1R35, VDAC1, IER2, TMEM126A, CDKN2A, LSM5, STT3A, SEPTIN1, TRIB3, SMIM19, RPL26, SCPEP1, DENND6B, FAM133A, MRPL3, GOSR2, GLT8D1, PMPCB, ETFA, MRFAP1, EIF4G2, CANX, CHP1, CEBPG, TMUB1, SFPQ, EIF3J, SPAG4, BCKDK, IMP3, LEPROT, DEPTOR, PSMB3, EMC10, SELENOK, IFI35, HSD17B8, REX1BD, DNAJC8, SAT2, GNG7, RBBP4, MAT2B, ALG3, CYBC1, TFAM, PCBD1, CCT4, PPHLN1, INSIG2, DERL1, WDR83OS, POLR3GL, SERINC1, COQ10B, GPR108, DDX18, SH3BGRL, UBALD2, MZT1, VPS29, TRAF3IP3, IFI27, NDUFB5, RAMAC, UBL7, PPP1CA, CNIH1, SUMF2, TCEAL4, PSMA2, NDUFA11, PSAT1, SLC50A1, PSMD9, PYCARD, TCP1, COX4I1, SF3B6, TXNIP, ANTKMT, PCMT1, THRAP3, BTG1, ANKRD28, PPA2, GPAA1, G0S2, ENY2, SRSF9, PSMC3, ERLEC1, FKBP2, YWHAQ, QPCT, CCT5, SDHC, TIMM44, SRM, COX5B, DDRGK1, POLR2F, SDF2L1, RAB13, RHEB, HLA-A, RWDD1, MCL1, CAPZA2, RNF7, SEC62, SSBP1, FTL, POLR1D, THOC7, EXOSC4, SPCS2, ZFTRAF1, ABHD14B, PEBP1, SUGT1, UBB, ATP5F1C, CMPK1, TM2D3, CDC42, SPTSSA, EIF4B, EIF1AX, SRSF2, TMEM134, YIPF4, RALY, EIF4H, H2AZ2, ANXA2, USO1, NENF, DDA1, CCT7, DRAP1, SUCLG1, CCDC57, VMP1, SOD1, SSNA1, RPL28, H2AX, ATP5PD, IFNAR1, DNAJC15, PIH1D1, TMEM218, ANXA11, CD48, MPLKIP, TMX2, CNN2, RCN2, RSRC2, MZT2A, WDR74, MPHOSPH8, NDUFB4, A1BG, SRSF7, TMEM14C, SPCS1, PSMC1, GNG5, HMCES, BAD, TMA7, BMI1, RNF13, PTP4A2, BUD23, VKORC1, TPRKB, PPP1R7, UBE2E3, LSM7, SRPRB, SUCLG2, RPS15, COPS9, ICAM3, MT-ND5, PNOC, RUVBL2, EIF1, TYMP, PLOD3, MRPS33, TMEM70, POLR2K, DDX49, DNAJB9, SEC61A1, MRPL53, PMF1, REXO2, KDELR1, MRPL18, ARL1, PTPN6, PRKCSH, EMC7, DNAJC7, GOT1, ACP1, VPS51, SRSF11, RPS28, SLU7, FRG1, CUEDC2, MRPS15, SF3B5, RTN3, PMAIP1, GAS2, CHAC1, RPS4X, DNAJC1, RPN2, UNC50, MRPL34, MRPL51, COPE, IMPDH2, ERGIC1, NOP56, FAM133B, TRAM1, H3-3A, ERCC1, COMMD1, AKR1A1, BARX2, SRRM1, ST3GAL6, RPS16, HMGN2, SMIM30, ATP5ME, NUS1, P2RX1, TTC14, GAS6, TIMCC, IFITM1, EIF2A, EEF1D, ANAPC15, PSMA3, NDUFS3, RPL6, TNFRSF18, ATP5PF, DAP3, B3GAT3, AUP1, CALR, TARS1, MEF2C, RPL21, SELENOS, SAR1B, CD151, WASHC3, TLE5, C9orf78, PIN4, COX14, ANXA6, MRPL21, CHPF, MORF4L2, RPL10A, FDX1, ARFIP2, TRAPPC2L, TPT1, PNRC1, RSBN1L, LYRM4, ATP6V0B, EMP3, MRPL48, NUBP2, TBCA, TXNL1, PIGT, PFDN5, CUTA, HYI, RPSA, RASGRP3, GADD45GIP1, RPL13, ATF4, TMEM230, CDKN2C, ELF1, CYC1, WARS1, FAM204A, HCLS1, SRSF8, NFKB2, MPST, COX6B1, UBC, C12orf57, PYCR1, YTHDF2, TSPAN31, CTSC, MDH2, TMEM165, ENOPH1, RPS29, TRADD, ELOB, TOP1, TUBB4B, TMED10, SPAG7, PSMB10, RNF149, TMEM50A, SERF2, MT-CO2, NEDD8, CHST12, HNRNPA1, LAMP1, UBXN4, CD53, CTSS, SRGN, NPC2, UQCC2, ATP6V1F, APRT, RPL18, PIN1, TXN2, TMEM9, SMAP2, GAPDH, ARF4, SLC38A10, AARS1, RPL29, LY9, POLR2L, FASTK, COPZ2, POLR2E, FERMT3, TPM4, RBM3, RNF187, PPP1R10, STRAP, CLIC4, HNRNPU, NDUFS8, TOR3A, ITM2B, H1-10, NSMCE3, ZFP36, GPX4, ANXA7, SRI, TUFM, HNRNPA2B1, MEI1, IRF2BP2, UBXN6, MRPL57, ATP5MK, LSM3, LAMTOR4, EIF3G, SLC39A7, GNAS, STXBP2, CCT3, SPATS2L, ARRDC3, CLTA, HNRNPD, NUDC, JUN, RTF2, PLEKHJ1, AQP3, STT3B, MPG, IRF3, MTDH, PABPC1, CARS1, MRPS18C, MRPS18A, BLOC1S1, EVI2A, DDIT4, NARS1, PPP2R1A, SND1, RPS8, UBE2E1, CFDP1, PSMD3, ARPC4, PDXK, MRPS12, ACADM, AURKAIP1, TUBB, SAP18, HEXA, RPS20, RGS2, ACAT1, SRP72, FAM107B, RBM8A, TRIB1, HDLBP, RPL41, METTL23, GON7, BAG1, MT-ND6, RPL37, HM13, CCT8, MFF, MAPK1IP1L, PFDN2, MRPL32, H2AC6, RSL1D1, CLINT1, PNKD, UQCRH, ZFP36L2, CTDNEP1, PSMB1, RNF5, SESN2, AKR7A2, SNRPG, SLC39A8, LMF1, GUSB, PLP2, DNASE2, OLA1, PRDX1, NUDT22, PPP2CA, ZNF791, NAA20, CDV3, RPAIN, APH1A, RAB5C, UAP1, FXYD5, ATOX1, TUSC2, SSR3, ARL2BP, TXN, ILF2, FNDC3A, ID2, NDUFB2, SNRNP70, PSMB4, UQCR10, TSPAN32, LAMP2, SS18L2, RPS26, PHPT1, ATP5F1E, PRELID1, CTSD, STUB1, SIAH2, NDUFA3, TAPBP, P4HTM, NDUFAF4, PNISR, H4C3, RPS25, XBP1, RCN1, FAAP20, PRCP, MRPS23, PCNP, EIF3L, CALM2, CAMLG, SIVA1, ISCU, ARPC1B, ROMO1, NFE2L2, PSMD14, RPL23, JTB, GLO1, HNRNPC, CD46, MFAP4, ATP5F1B, PDCD4, ATP13A1, MLEC, ADA, SAR1A, EPHX1, DECR1, EMC3, KRT10, GPBP1, DUSP22, AP3S1, VDAC2, RPL5, MYL6B, PTGES3, SIL1, SELENOH, MYG1, DUSP1, HEXB, ALKBH7, AP2S1, ISG20, TSSC4, CCDC124, TCEA1, FUNDC2, SMDT1, RPS15A, CCNG1, PSMB8, PARP1, MDK, HSPA8, MMP24OS, EIF3K, PSAP, EMG1, PFDN6, GTF2H5, TMC6, MRPL43, TKT, ITM2C, RNF126, PSMB7, BTG2, POMP, S100A11, DBI, PPIB, AASDHPPT, NIFK, TATDN1, RPL7A, LUC7L3, CCDC59, RNASET2, TAGLN2, SF3B4, TMEM52B, NPM3, TMEM106B, EWSR1, DPM1, RPLP2, SQSTM1, PA2G4, FAU, BCLAF1, AP2M1, TAF10, MIA2, FIS1, OCIAD2, COXFA4, OTUB1, SRP68, HSPA1A, BEX5, RPS13, UBE2N, YIF1A, PDCD2, CCR10, BABAM1, SARAF, ATRAID, KLF6, CHMP2B, CDC42SE2, TMEM59, RPS19BP1, TSEN15, BRK1, PIM2, MRPS31, CCT6A, UNC93B1, DCXR, PPP2R5C, ELP5, SEC22B, OSTF1, SLC25A39, RPL27A, HNRNPR, NDUFA1, PRDX6, TSTD1, C1GALT1C1, NR3C1, EVI2B, H3-3B, RNASEH2C, PSMB5, HMGN1, IL16, RTCA, PCBP2, YBX1, DDX5, MRPS34, GINM1, COPB2, PTMA, ZC3H15, CCNC, CEBPB, ATF6, TOMM5, UTP11, SERINC3, NXPH4, PBXIP1, SF1, CAPZA1, CLPTM1, SMUG1, SMIM20, PQBP1, BACC1, DYNLL1, SEM1, UQCRC2, MT-ND2, CHID1, CD74, PAPSS1, IK, TXNDC9, CD79B, AGA, RPS9, THAP7, COX7C, RPLP0, CCDC28A, SPG21, B4GALT7, ARMC10, TSPAN13, FUS, SYF2, ADIPOR1, AAMP, HNRNPA3, KLF2, NDUFC2, RPL17, CREB3, NUDCD2, PSMD2, MRPS21, CNOT7, PPP1R14B, TMEM50B, NDUFS2, SSR2, CCNL1, VPS28, DCTN3, IER3IP1, IDH2, ABHD14A, TMEM109, HDDC3, PECAM1, PAGE2B, RPS24, ABT1, SLC25A4, MRPL50, LDHA, RBM42, RPL39, NDUFS5, RPS19, GTF3C6, PLPP5, NDUFA8, VOPP1, CRLS1, WIPI1, CYB561D2, RPS27A, CYP2R1, TAX1BP1, EXOSC1, SEPTIN7, RBMX, ARF5, PDCD5, PLAAT3, ECHS1, TIMM8B, MRPL20, BRI3, VPS25, ATP5MJ, SCAMP2, SON, MOXD1, ATP5MC2, SF3B2, MED10, PKM, MIF, HINT1, PCBP1, DHPS, SERPINI1, DNAJC4, SCAND1, DESI1, BSG, FKBP11, RPS12, MOB4, HOMER3, NR1H2, RPS17, MRPL47, TMEM259, MCEE, YIPF2, RPL32, NDFIP1, GMPPA, CLNS1A, CDK2AP2, FAM3C, PRDX2, MAGOHB, MAGEH1, RSL24D1, SRP19, LGALS3, JUNB, COPZ1, SLC39A3, OST4, GADD45B, PFDN4, RPS27, RPS7, FXN, SET, COX7A2, SNRPD2, MMADHC, GNAI2, SNRPC, MLF2, RPL14, PSMA7, MEAF6, MGAT2, DCTN2, ARHGDIB, PGK1, DGCR6L, CD2BP2, HNRNPK, TERF2IP, CD55, SEC11C, FIBP, DNAJB6, MT-ND3, CD79A, HNRNPM, CLPTM1L, HSD17B12, PSMD6, RPL8, EEF1A1, H1-2, SLC3A2, PPP6C, PRPS1, PDK1, SELENOF, COA4, CYB5R1, TMED4, TASL, PGAM1, WDR45, HARS1, RPL3, DYNLRB1, POLR2H, PARL, EIF5, ZNF580, PTS, NELFE, CFL1, ACTG1, TIFA, NPM1, DERL2, EIF5B, RSF1, ETFRF1, CDC123, LMNA, MCRIP2, VAMP8, RAB5IF, NDUFV2, ENSA, CCDC85B, RHOA, PPCS, PFN1, GHITM, PSMA4, NEU1, SNU13, KLHDC2, ZPR1, MTIF3, LGALS1, SNRPN, UQCRQ, BUB3, MYL12A, DDT, PSMC2, TRAPPC4, NUDT21, HLA-E, GRSF1, DNAJC3, SRSF3, ERGIC3, CDC26, PAIP2, HAX1, PDIA3, NXT1, EXOSC5, ARPC2, SRRM2, IFNAR2, UCP2, DEGS1, CHMP1B, RPL7, CIB1, WASHC1, MRPL28, NANS, PRKD2, SRSF5, ASNS, IRF1, CITED2, TMEM223, C1D, SFXN4, RBP1, EBNA1BP2, ARMCX3, NACA, CLIC1, ALG8, ATP5F1A, PPIA, GSTP1, METTL5, ADI1, CDC37, CNBP, MT-CO3, ISG15, LTAP1, NME2, ADRM1, GSTK1, EIF3E, SDF2, ODC1, PIGK, MDH1, YIPF5, ANAPC5, LY96, RARS1, CCDC12, ALDH9A1, IKBIP, EID1, LEPROTL1, NSA2, C19orf53, ALOX5AP, CD163L1, NOP10, NDUFAF3, RAB11B, TMEM219, ANXA5, UBE2B, OXA1L, ARPC5, PSMD13, EZR, MTX2, ORMDL2, RANBP1, PSENEN, MYL6, RPS6KB2, FGFR1OP2, KRAS, MRPL24, RGS1, FAM177A1, RAD23A, ELAVL1, BET1, IQCB1, UQCC3, IFI27L2, EEF1B2, LMO4, SNX3, CADM1, RBIS, ARPC1A, BRIX1, PPIL3, NDUFA12, FBXW7, CAPN2, BAX, COX20, SDC1, SUMO2, MT-CO1, GORASP2, ERN1, PREB, ATG101, RTF1, CIRBP, UBE2I, PABPC4, SP100, UBE2L6, TMEM205, ZNF622, CNPY2, HSBP1, UBE2D3, RPS23, DERL3, FAM174A, PGLS, PSMD7, RPS18, RPL31, SNX17, COA3, TMED9, C11orf58, CCDC167, SH3GLB1, RPN1, EIF3I, NUCB2, XRCC5, PSME1, VDAC3, HLA-B, RAC2, BBC3, NAA10, BIN2, SLC25A3, MT-ND1, PPP4C, TRPT1, RAB1A, RPS21, CD320, TAF7, SRPRA, BRD2, YWHAE, BID, DYNLT1, PPT1, GNPTG, PRKRA, SHISA5, RPA3, ARLN, FOS, PSMA5, HSD17B10, NDUFB7, EI24, TPR, EMC2, EIF3H, RBM17, SMARCB1, RBX1, HMGB2, GCSH, POLR2G, NHERF1, DNAJB1, SNRPF, ATF5, MRPL11, DDX21, CHMP4B, RNF113A, MZT2B, TIMM13, MAP1LC3B, SVIP, SEC61B, ISOC2, RNF181, LAMTOR2, COPG1, CXXC5, SH3BGRL3, TNFAIP8, NDUFS6, SPATS2, RAB11A, SMIM7, COPS5, EMC6, HSP90B1, TMEM258, CAST, PLD3, HMGN3, LRPAP1, RPLP1, RER1, NT5DC2, RPL38, SBDS, NMRK1, PET100, PSMB6, PSME2, UQCRC1, KCNK12, POLR2J, SLC7A5, RPL12, BOLA3, SAT1, CHCHD2, NSMCE2, PSMC5, NAXE, TOMM7, CASP4, MICOS13, MESD, SLC44A1, MEA1, TBCB, SH3KBP1, BLVRB, PAPOLA, VAMP5, AMPD1, ANP32B, STOML2, RAP1A, SMIM26, CKAP4, TXNDC17, BBLN, IFRD1, TMX1, NFKBIA, IMP4, NCSTN, PDIA5, NDUFAF8, INHBE, ZFAND1, BZW1, DDX46, COQ4, EIF5A, C1QBP, CWC15, WBP2, SSRP1, SYVN1, TUBA1B, B2M, PSMB2, COPS3, MTX1, MTHFD2, ST6GALNAC4, PHGDH, JOSD2, TMEM179B, EMB, ZNF706, NDUFA2, GMPPB, GGNBP2, FARSA, MLLT3, B4GALT3, CACYBP, DNAJC12, NOSIP, NDUFS7, YPEL5, CIAO2A, PDZD11, ICAM2, QPRT, SLC38A5, ZRANB2, PCK2, MRPL23, PTRHD1, MGAT1, EDNRB, RNH1, OXLD1, TOMM22, ACADVL, NDUFB8, DPM3, DAD1, SRP54, CREB3L2, MRPS14, TIPRL, UBA5, EDEM2, TAF1D, EBAG9, MAP2K2, PRPF38B, RPL18A, PDCD6, C22orf39, FKBP3, FAM89B, EIF3D, LSM4, PNKP, METTL26, ETFB, CLN5, TECR, FDPS, GTSF1, GYG1, TAP1, OS9, CRTAP, HNRNPH1, TXNDC12, CD47, YARS1, CCNI, JUND, MICOS10, CIRSR, DCTN6, ZNF593, ACTB, TRMT112, URM1, MZB1, TXNL4A, HPS1, CLEC9A, AK6, BRSK1, RPL22, NDUFB11, ENO1, FCRLA, ABRACL, ATP6V1E1, SLC67A1, CHAC2, HEBP2, YWHAB, TBXAS1, RPS10, UBXN1, MPC2, ARFGAP3, PRMT1, UXT, ZMAT2, PRADC1, ATG3, REEP5, ANAPC16, PUF60, TM9SF2, MORF4L1, EEF2, CST3, PIGF, MRPL41, IDH3G, CALM1, MCTS1, INTS11, ITGAE, HTRA2, TIMM17A, DDX24, ANKRD12, CCDC90B, MRPL33, PRDX4, TBCC, EBPL, CYCS, CLTB, TIMM17B, P4HB, HAT1, RPS3, HSPD1, MAF1, UBE2J1, MFSD1, ZDHHC12, DARS1, ESD, LAGE3, UBA52, RNPS1, HINT2, NDUFC1, GAMT, ATP5PB, PPP1R15A, SEC61G, RRBP1, POP5, SURF1, NCLN, HSPA1B, POLR2I, DBNL, LAMTOR1, EIF3F, TMBIM4, ANP32A, RPL15, IGLL5, UBL5, SMIM14, TAF9, MRPL16, GFER, PSMD4, ZCRB1, MRPL52, MRPL12, NOP58, RACK1, TMSB10, MRPL36, CFLAR, DCAF13, DUT, LYPLA1, TCEAL3, TAF12, PRDX3, ZNRD2, FBL, PSMG2, SELENOM, RPL19, CLPP, C15orf61, ZBTB38, BMP8B, EIF6, CKLF, HLA-C, RAB7A, HNRNPF, DPY30, NUCLEOLIN, RAB10, MSL3, STX5, LSM8, CHCHD10, CFAP410, ASAH1, NDUFB6, MRPS26, TMEM123, ATP5MG, SFT2D1, NCBP2, GGH, IFI27L1, SLC1A5, DPAGT1, PDAP1, COX5A, COPS8, GPANK1, OCIAD1, DMAC1, KGD4, TRAPPC1, DNAJC19, UFD1, RPL13A, MPC1, ERH, SELENOP, SUB1, SNRPD1, SEC23B, MRPL54, UFC1, WDR46, COMT, POU2AF1, NGLY1, CIMAP1B, SEL1L3, ECI1, TXNDC11, RPL4, RFXANK, POP7, ATP5PO, LSM10, RPL9, CASP3, TSPAN7, CALM3, SKP1, UBE2L3, UROD, MRPL55, U2SURP, NDUFB10, COX17, TMED2, TIMM10, AIG1, RPL30, BTF3, UFL1, CYBA, RAP1B, DPEP1, ATP6AP2, RNASEH2B, TIMMDC1, SCP2, NUCB1, PPDPF, RBM39, CDK4, MRPS18B, PRPF19, KMT2E, SEC63, TAPBPL, SLAMF7, IGBP1, RNF167, CCDC47, LAPTM4A, PCMTD1, PHF5A, YIPF3, KXD1, CCT2, TNFRSF17, MED31, HMGB1, CLMB, TMSB4X, SHMT2, PEX16, TSLIG1, PYURF, CCND1, FAM174C, GNAI3, GMFG, IFI6, VAPA, ATP6V0E1, ALDOA, CCDC159, CTSZ, RPL27, CRELD2, PSMC6, TRA2B, TMBIM6, TM9SF3, HSPE1, GET3, NAPA, SELENOT, UFM1, STOM, RPL22L1, GYPC, SDF4, NONO, ERP44, TGFB1, FAM32A, BEX2, CALU, USP16, NSMCE1, ECH1, TCEAL8, CIAO2B, HADH, RPL26L1, LSR, RPS5, CHCHD1, LLPH, SEMA4A, RPL35A, NHP2, RTN4, HSP90AA1, UBE2V2, ATP6AP1, COX6A1, RPL24, NFU1, GNL3, GPSM3, ORMDL1, TSC22D3, MRPL27, SPCS3, MRPL40, EIF4E, AIP, IDUA, C1orf52, CLK1, KLF13, MRPS16, LSM2, PMVK, COMMD3, CEBPZ, PAIP2B, KDELR2, FCRL5, DSTN, RSRP1, ATP5MC3, KARS1, RAB6A, SF3A2, PCGF5, THYN1, CSNK2B, SEL1L, RAB18, ATP5MC1, C11orf24, SLIRP, NDUFA7, EAF2, NDUFB3, ITFG1, NUDT5, RNF114, SNRPB, CCNDBP1, UBE2D2, ZDHHC4, CHMP4A, TUBA4A, UQCR11, GSTO1, BUD31, CAPZB, TRAPPC3, EGR1, CCPG1, ARL6IP5, PYCR2, LSM6, NDUFA6, RPL37A, PDIA6, HIKESHI, ZNHIT1, IFT25, MYL12B, RPS2, DNAJB11, MT-ND4, CISD1, SNF8, SEC13, LAMP5, CERS2, PHB1, EIF3A, LMAN2, PPA1, METAP2, LMAN1, RABAC1, SNRPB2, TFG, HNRNPH2, TPD52, MIEN1, WNT10A, EBP, SSR4, EMC4, ST13, SPSB3, POU2F2, DAZAP1, IFT20, SRA1, AK2, SLC35B1, CD164, PDCD10, DNAJA1, N4BP2L2, SYTL1, QTRT1, ATP5MF, MRPL2, NME3, RAN, RPL34, ALG2, CHCHD7, MED4, HERPUD1, TNFRSF14, NCF1, NOP53, LITAF, SDHB, ALG5, LDHB, PAIP1, TM2D1, MRPL17, ENAM, CD44, ATP5IF1, MT-ATP6, ITM2A, GPRC5D, TIMP1, NDUFB9, HSP90AB1, VIM, ABI1, TPM3, SKIC8, ASS1, ARF6, KCNN3, EIF2S2, NDUFB1, CHLSN, ACO2, TRAPPC6A
Column: BLOOD_BLD-2023-019758-mmc2.xlsx-RRMM3-Unnamed_0
Caption: Supplemental Table 6

Genes (1021): EIF1AY, TRIB1, HNRNPH1, RPL24, RPL7A, MYL12A, CYBA, SIVA1, MRPL20, RPS21, LSM8, GTF3A, S100A6, PA2G4, RASSF6, ANKRD12, RPL23A, TOMM5, NDUFA5, SMIM26, RHOB, RAB7A, MICOS13, ALKBH7, RBX1, PLP2, HCLS1, MRPS34, FAM174C, PLAC8, RBIS, PCMTD1, RNPS1, PDIA3, IRF2BP2, RNH1, GPBP1, TMEM256, NPM1, NDUFA3, TAPBP, PRDX5, SEC61G, N4BP2L2, ARPC3, SSR3, ZBTB20, VPS37B, KCNJ3, RPS10, CBR1, MT-ND4, TPR, POLR2I, RPL36, EDF1, TMEM230, RUBCN, FIS1, PNOC, ENSA, SVIP, RPS9, DNAJC19, COX5A, LRRK2, RPL28, RPL13A, ATP5PF, RSL1D1, H3-3A, KRTCAP2, MORF4L2, KDELR2, LGMN, NDUFC2, TMSB10, NDUFV1, HNRNPM, HNRNPU, CCNI, NHP2, HNRNPDL, FOXO3, BMI1, MT-CO2, DUSP5, PSMD4, SNRPC, IFI16, GPAA1, SNRPG, ELOB, PCBP1, SF1, ARHGDIA, UBL5, LRPAP1, DNAJC3, PRELID1, UBE2E1, VPS28, RPL22, ANAPC5, NDUFB8, ATP5PD, DRAP1, ATP5MC1, BASP1, ARF4, MGAT1, ITGB7, ANP32B, NPC2, ITM2C, NDUFB2, NUDC, DPP7, ATP6V0E1, TXN2, NDUFA11, EPRS1, LSM7, H2BC21, TMSB4X, RAC1, TMX4, MRPL57, PSENEN, YWHAE, PDLIM1, MPC2, STT3B, PSMD8, CSDE1, MARCHF6, SEL1L3, UQCRH, NAA38, SPCS3, SELENOF, CCNL1, GPX4, SNRPD1, SSR1, NDUFS6, ATP5MJ, RPN1, UFM1, HSPD1, TCEA1, TMEM167A, NDUFV2, TPD52, SRSF5, RAD23A, RAB2A, NUCB2, MRPL34, COX7C, RPL13, RGCC, JUND, MRPS31, ALOX5AP, EIF3E, RBBP6, TMEM160, COPE, NDUFA13, MANF, DDX21, SUMO1, FTH1, IGLL5, YWHAB, LSM3, SLC25A3, RPL29, WDR83OS, TSPO, ST6GAL1, SELENOS, VPREB3, EIF3I, LMAN1, RPL36AL, NENF, POMP, RPL21, ANXA2, SRPRA, TP53INP1, NDUFS5, TMEM179B, NT5DC2, GPR160, CALM1, TMEM123, SEC62, RPS5, KTN1, NOL7, SSR2, TMEM165, TMEM147, LMO4, MTDH, HLA-DOB, IL2RG, CDK2AP2, ITM2B, BHLHE41, SRSF11, EVI2B, RTN4, RPS11, ZNHIT1, RPS3A, MDH1, TMEM243, RPL10, CAPZA1, SLC25A5, VAPA, LDHB, UQCRQ, RAB1A, DYNLRB1, HNRNPC, SND1, RPL11, EEF1D, SNRPB2, UQCRB, RPS19BP1, BRK1, EIF3J, PSME2, LY6E, MT-ND1, MORF4L1, B4GALT3, EEF2, YPEL3, RPL30, FKBP8, MRPS33, HMGB2, NDUFB10, CHID1, NUCB1, PTPN6, RPL12, ERH, SEMA4A, SRP9, UBE2J1, DYNLL1, SUB1, TYMP, RPL32, PYCR1, NAA10, RNF7, CCDC85B, H1-2, CAMTA1, ARPC2, PRDX2, DUSP22, JUN, GRN, FCGR2B, NDUFC1, RPL9, FKBP2, PPIA, TRAM1, DNAJC15, MARCKS, SEC63, CREB3L2, HNRNPA3, CHCHD2, RCN2, HSPE1, IER3IP1, ELOC, AKR1A1, RPN2, COPZ1, CORO1A, ICAM3, ATP6V1G1, ZRANB2, IFRD1, TRIR, RPS13, UBXN4, LAMTOR4, CYCS, TSTD1, FRZB, MPHOSPH8, STUB1, OAZ1, CFLAR, BBLN, TOMM22, RPS4X, ROMO1, MT-ATP6, RPS26, LY96, MRPL23, NUCKS1, YWHAQ, RSBN1L, ZFP36L2, RPS28, CD37, HLA-DRA, SERF2, SRSF2, TXNDC11, ATP5MC2, UQCRFS1, CNPY2, HMGN1, SNRPE, BST2, UCP2, LRRC59, CD27, EIF3F, RTRAF, ATP5IF1, RPLP2, RPL31, RNASET2, LSM5, RPL14, AURKAIP1, DARS1, SFT2D1, OSTC, IER5, RAC2, SDHC, PHPT1, KLF2, TRMT112, CPEB4, HINT2, ANXA5, RPL19, GHITM, IER2, CTSD, HMGN3, DDX5, CTSZ, EMP3, GSTP1, RPS17, ACP1, EIF3A, RACK1, ADAR, COPS9, RPL35, HNRNPD, RNF181, ZCCHC7, UFC1, TRAPPC6A, RPS24, RPS20, SNRNP70, LYPLAL1, TRA2B, MYL6, AZGP1, PSMA7, TMBIM4, C11orf58, MRPL1, EPHA7, RPL17, UBB, SMIM30, PFDN6, PARP1, LTAP1, PFDN5, POU2AF1, CALR, HNRNPA2B1, PTP4A1, OCIAD1, TPI1, PYURF, SURF4, PAPOLA, PYCR2, MRPL33, CYC1, MZT2A, SYF2, TOMM20, HSD17B10, EIF3K, TAF9, RBMX, HAX1, SON, CREG1, MYDGF, NCBP2, TMBIM6, ARRDC3, EIF3D, HMGB1, PHLDA1, H4C3, EIF3L, DNAJB11, ILF2, CD47, P4HB, SOD1, BSG, PAXX, PARK7, ISG15, ATRAID, RPS27A, HINT1, RPL8, EAF2, DUSP1, EVI2A, SLC25A6, ST13, PTMA, FOSB, HSP90AB1, NDUFS7, RTF1, RNGTT, CD38, HSPB1, TUBB, SLC3A2, SF3B5, OXR1, FAM133B, FXYD5, PPIG, NEDD8, SRRM2, SLIRP, DNAJB9, HNRNPK, PCBP2, TTC3, ERGIC2, ATP5MK, RHOA, NAXE, ALG5, GLCCI1, SLC44A1, CCT3, ISG20, RPL38, MRPS21, POLR2K, DAD1, MT-ND4L, SH2B2, RPS23, MRPL14, RPL34, TENT5C, UXT, CDC42, SERP1, UBE2E3, EPC1, PELI1, COX7A2L, MPG, NR4A2, RPL4, RPS29, FMC1, ANKRD28, NME1, SNX3, XBP1, DDIT3, MYC, PAIP2, ELF1, TPT1, CLIC1, PAIP2B, COX6B1, TRABD, ZNF593, NDUFA6, BLOC1S1, SNRPB, REX1BD, RPS15A, MGST3, SBDS, MS4A1, CALM3, VAMP2, ANAPC11, RPS16, SLC38A2, PEBP1, RANBP1, TMEM14B, ECH1, JUNB, MZB1, SET, B2M, DNAJC1, CYTIP, EIF5, SELENOM, EIF1, VDAC2, RPL26, PDCD5, ENO1, NDUFB4, EIF1AX, ZNRD2, CRELD2, UBALD2, YPEL5, ATP6V1F, CDV3, EWSR1, SEPTIN7, REEP5, CYBC1, RPL39, SLC25A39, RPSA, SUMF2, STIM2, TXNIP, LUC7L3, TMEM219, SRPRB, METTL26, TIMM13, ATP5ME, ARGLU1, FAABTP, DDX17, COXFA4, RPS18, EID1, RPS3, ATP6V0B, MICOS10, SNRPN, RABAC1, FKBP1A, PDCD6, LSAMP, DPM2, PDE4B, SRP14, SRM, APH1A, COX17, LAPTM5, CALM2, SH3BGRL3, ARID4B, TXN, TMED2, TMED10, ATP5F1B, NDUFAB1, GRB2, IMPDH2, HERPUD1, RPL5, CD48, LSM10, DBI, SS18L2, TBCA, ATOX1, GAPDH, SF3B2, PHACTR1, PPP1CA, ODC1, PFN1, TIMM8B, RPL3, SFPQ, PRR13, DUT, HDLBP, SNRPF, RPL15, ARID5B, FAM89B, CD63, CSGALNACT1, CUTA, PSMB7, IFITM1, RPS27, CFL1, HLA-E, SMARCB1, ADGRL2, GYPC, PPDPF, RWDD1, CHMP2A, CCDC12, SP100, RER1, TXNL4A, EIF4B, HSPA8, FUS, PPP1CC, HM13, PRMT1, TNFRSF17, NACA, ZFAND6, EEF1A1, MRPL51, C19orf53, DAZAP2, RPS27L, FOS, SRSF9, CHMP4A, FOXN3, CD79B, NDUFB9, CHCHD10, COX5B, DDT, MT-CO3, UBE2L3, RPS6, RPL35A, NDUFA1, SPCS1, RPL6, MT-ND5, FBXW7, TMEM259, CISD2, ISCU, MRPL55, EMC4, PRDX6, CNDP2, NOP10, COX6C, NICOL1, LAMTOR2, RPL27, SKP1, TMEM258, ESF1, PDIA4, LAMTOR5, GNG7, QTRT1, RGS1, MLLT3, GUK1, HSP90AA1, MYL12B, TMEM50A, TUBA4A, SRSF3, LAPTM4A, ACTB, SARAF, MRPS16, RPL18, NDUFB11, HMGN2, PNISR, MBD4, H3-3B, DMAC1, DDX24, IRAG2, RPL41, APRT, PPP1R2, CANX, SYPL1, DST, CD74, ZBTB38, RBM39, CHD2, POU2F2, RPLP0, PSMB1, SF3B6, CD53, NDUFV3, SELENOT, DPM3, ATP6V1E1, VIM, ATF4, MIF, MRPS7, NDUFS8, MT-ND3, SSNA1, TNRC6B, ATP5MG, ERP29, EIF3M, SELENOK, RPL36A, MPST, ENY2, RPL22L1, RB1, ADIPOR1, NSA2, BTF3, ZNF706, SYVN1, HSP90B1, ATP5F1E, GNG5, MRPL18, SDF2L1, PCNP, SPCS2, PABPC1, RHEB, NDUFAF8, DERL3, CPNE5, SEC61A1, RPS19, FBL, NOP56, MT-ND2, DNPH1, EIF2S2, FKBP11, TNFRSF13B, ADRM1, PRDX4, PGK1, DDX6, FTL, BCL2, PSMB3, SCAND1, UQCR10, RSL24D1, IFI6, RPL37, AQP3, IDS, ACTG1, ATP5MF, TMEM59, MLEC, MDH2, TMCO1, ARHGDIB, PTP4A2, SORBS2, BRI3, SQSTM1, H2AZ1, COX6A1, TSC22D3, FDPS, MAP2K2, CLEC2B, HLA-C, NOP53, RNASEH2C, FCER2, TMEM205, GADD45GIP1, PSAP, CKAP4, RNF187, SELENOH, COX8A, ARLN, SSR4, NDUFB7, RPL7, HLA-A, PRRC2C, PMF1, RPS15, CDK5RAP3, PRDX1, COMMD3, CXXC5, MRPL52, PMVK, DCXR, TUBB4B, UBE2I, TOR3A, BCAP31, EZR, COX7A2, CNBP, NDUFB3, IL16, SEC11C, RPL27A, RPL18A, HNRNPA1, MRPL41, TUBA1B, MCL1, SLC38A10, LGALS1, CCND1, UBC, IMP4, PSMA4, UBE2D3, ATP5PO, ARPC5, MIEN1, IDH2, NFKBIA, C12orf57, COX7B, RPS12, JTB, ANAPC16, TRA2A, DRAM2, SNRPD2, PNRC1, RPS25, RSRC2, SERBP1, ZBP1, CCPG1, ARF1, LMAN2, RPS4Y1, AKAP9, EIF3G, FCRLA, SSBP1, PDIA6, WBP2, CXCR4, SRSF6, RPL23, UBE2D2, UQCC2, RGS2, HSPA5, CEBPB, CD55, CDC37, ATP5MC3, TECR, ARL6IP4, COMMD6, LSP1, FAU, PFDN2, MDM4, SYNGR2, MRPS14, POLR2L, VPS29, YBX1, CCL3, SNU13, GNL3, ATP5F1C, COX4I1, ARF6, TUFM, ERGIC3, GNAS, H2AZ2, ORMDL1, MESD, MT-CO1, HOMER3, FCRL5, SRRM1, TMA7, LAGE3, ACADM, CD164, RPS7, PSMA2, GTF2A2, TALDO1, OTUD1, CSTB, PSME1, SIAH2, OS9, LSM4, PMAIP1, EIF4G2, HLA-B, RPS2, HIGD2A, AUP1, NDUFB1, MT-CYB, RALGPS2, YWHAZ, UQCR11, EEF1B2, NAP1L1, PSMB9, SAP18, CD79A, GSTK1, SH3BGRL, PSMA1, EIF4A2, STRBP, RPL37A, LAMP2, BTG1, LAMTOR1, RAN, PDCD4, NDUFAF3, SEM1, EIF3H, PET100, BUD23, STK4, UBA52, HP1BP3, RPLP1, SEC61B, KLF6, DDOST, DDX18, ERP44, PLPP5, SSU72, ATP5F1A, TMED9, RPL10A, MZT2B, PQBP1, BANF1, TRAPPC1, PIM2, NDUFA12, MRPL40, PPIB, POLR2J, MEF2C, TMED4, SRSF7, SMC4, CIRBP, SMDT1, YBX3, PPP1R14B, BTG2, PTGES3, OST4, H1-10, NUCLEOLIN, DERL1, CSNK2B, TOMM7, RBM3, CTSS, PPP1R15A, RPS8, KMT2E, SAT1, MRPL24, IMP3, RBM8A, RPS14, EIF5B, H2AC6, KRT10, ERLEC1, SUMO2, ATP5F1D
Column: BLOOD_BLD-2023-019758-mmc2.xlsx-RRMM6-Unnamed_0
Caption: Supplemental Table 6

Paper: PMC10733835 (part 1 of 2)
